Paper: PMC6619347
Source: Rummagene, which extracts columns of genes from supplementary tables. Genes are given as human symbols even where the study used another organism, and not in the table's order.

Column: PATH-248-266-s007.docx-3-Gene_symbol
Caption: The F‐box deletion mutant was generated using the primers shown in supplementary material, Table **S1**  Table S1. Primers used for generating F‐box‐deleted FBXO16 Table S2. Primers used for RT‐qPCR Table S3. Primers used for ChIP assays Table S4. Interactomes of FBXO16 (a minimum of three unique peptides were identified for each protein)  Click here for additional data file
Genes (100): ACTR3 ADAR AHNAK ANKRD17 APPL2 ARPC3 ATXN2 BAG2 BEND3 C1orf167 CAD CDC25B CELSR1 CGNL1 CHD7 CLIP3 CLTC COL2A1 COL6A5 CRACD CTTN DCP1A DDX46 DHX36 DIDO1 DMD DNAJB2 EDC3 EIF4A1 ENOX2 ERBIN FAM193A FBXO16 FBXO38 FXR1 GEMIN4 GLDC HCFC1 IRS1 ITGA7 KCNA10 KMT2D KRT82 LAMB2 LEMD3 LIMCH1 LMO7 LRRC7 LTBP1 MAGED1 MAMDC4 MDH2 MED12L MYH11 MYO5A MYO9B NAV3 NCKIPSD NEDD1 NINL NUTM1 NYNRIN OGA PALB2 PCBP2 PCNX3 PIKFYVE PIP PLEKHH1 PPP1CB PRKDC PROB1 PRPF8 PSMC2 RBM10 RCC2 RP1 RPS8 RUVBL2 SBSN SIPA1L1 SNTB1 SPATS2L SPPL2C SPTBN4 SRSF5 STIP1 STK24 SYNM TEX13C TKT TLN1 TMOD2 TSLIG3C TTC28 TUBB4B USP54 VIM WASHC4 YLPM1
